Gene lists read by software from the paper's tables and supplementary files (Rummagene). Names were converted to human gene symbols, whatever the organism studied; row order is not kept.

Genes (5): AIFM3, RBM8A, KCTD13, SPATA13, NDE1
Column: v319.xml-Table_1-Gene

Paper: PMC10885337
